Paper: PMC8316354
Gene lists read by software from the paper's tables and supplementary files (Rummagene). Names were converted to human gene symbols, whatever the organism studied; row order is not kept.

Column: NIHMS1703548-supplement-Supplementary_Table_1.xlsx-nucleobase_synthesis_genes_only-gene
Caption: TCA cycle, and transferrin endocytosis, which is known to rely on iron and transferrin (**Supplementary Table 1**)  DepMap data analysis
Genes (15): ADSL, ADSS1, ADSS2, ATIC, CAD, DHODH, GART, GMPS, IMPDH1, IMPDH2, LHPP, PAICS, PFAS, PPAT, UMPS
